Paper: PMC9294171
Source: Rummagene, which extracts columns of genes from supplementary tables. Genes are given as human symbols even where the study used another organism, and not in the table's order.

Column: fonc-12-926296.nxml--Gene_name
Caption: To explore the differential expression of m7G methylated genes in HL60 and HL60/MX**2**  Top 15 down-methylated genes (HL60/MX2 vs HL60)ERCC6SNX8DROSHARRAS2SPAG5SLC22A2SPAG11BHERC4OR4K14PIEZO2GIMAP4CPTCF4ERP44TAF1A
Genes (15): CP DROSHA ERCC6 ERP44 GIMAP4 HERC4 OR4K14 PIEZO2 RRAS2 SLC22A2 SNX8 SPAG11B SPAG5 TAF1A TCF4
